Paper: PMC13656970
Gene lists read by software from the paper's tables and supplementary files (Rummagene). Names were converted to human gene symbols, whatever the organism studied; row order is not kept.

Column: mmc3.xlsx-Supplemental_Table_S2-Gene
Genes (22): PIK3CB, CHD1, NOTCH1, ZBTB16, FOXA1, NKX3-1, RAF1, PIK3R1, TMPRSS2, BRAF, SPOP, MYCL, RB1, TP53, COL22A1, NCOR1, CCND1, APOB, MYC, AR, PTEN, PIK3CA

Column: mmc4.xlsx-Sheet1-Gene
Genes (8): TP53, ALK, NKX3-1, ZBTB16, PIK3CA, AR, MYC, TMPRSS2
